Paper: PMC9445490
Gene lists read by software from the paper's tables and supplementary files (Rummagene). Names were converted to human gene symbols, whatever the organism studied; row order is not kept.

Column: fgene-13-881051.nxml--Gene_Name
Caption: Applied Biosystems ® 7,500 machine (Life Technologies, United States). The primers were shown in **Table 1**  Primer Sequences for qRT-PCRASAH1ETF1MOXD1PLBD2GAPDH
Genes (5): PLBD2, ASAH1, GAPDH, ETF1, MOXD1
